Gene lists read by software from the paper's tables and supplementary files (Rummagene). Names were converted to human gene symbols, whatever the organism studied; row order is not kept.

Genes (7): SPAM1 CEMIP2 HYAL2 CEMIP HYAL1 HYAL3 HYAL4
Column: nihms-2130566.nxml-TABLE_1-Name

Paper: PMC12826556
